Gene lists read by software from the paper's tables and supplementary files (Rummagene). Names were converted to human gene symbols, whatever the organism studied; row order is not kept.

Genes (8): ALKBH5, FTO, IGF2BP1, IGF2BP2, IGF2BP3, RBM15, YTHDF1, YTHDF2
Column: DataSheet2.xlsx-Table_S4-Unnamed_4
Caption: Click here for additional data file

Genes (9): HNRNPC, IGF2BP1, IGF2BP2, IGF2BP3, YTHDC1, YTHDC2, YTHDF1, YTHDF2, YTHDF3
Column: DataSheet2.xlsx-Table_S5-Unnamed_11
Caption: Click here for additional data file

Genes (10): ALKBH5, CBLL1, FTO, METTL14, METTL16, METTL3, VIRMA, WTAP, ZC3H13, ZCCHC4
Column: DataSheet2.xlsx-Table_S6-Unnamed_13
Caption: Click here for additional data file

Genes (15): ALKBH5, CBLL1, FTO, HNRNPC, IGF2BP1, IGF2BP3, METTL14, METTL16, METTL3, VIRMA, WTAP, YTHDC1, YTHDF2, ZC3H13, ZCCHC4
Column: DataSheet2.xlsx-Table_S7-Unnamed_13
Caption: Click here for additional data file

Genes (20): ALKBH5, FTO, HNRNPA2B1, HNRNPC, IGF2BP1, IGF2BP2, IGF2BP3, METTL14, METTL3, RBM15, RBM15B, RBMX, VIRMA, WTAP, YTHDC1, YTHDC2, YTHDF1, YTHDF2, YTHDF3, ZC3H13
Column: DataSheet2.xlsx-Table_S8-Unnamed_1
Caption: Click here for additional data file

Paper: PMC9407446
